Paper: PMC12730902
Source: Rummagene, which extracts columns of genes from supplementary tables. Genes are given as human symbols even where the study used another organism, and not in the table's order.

Column: biology-14-01749.nxml-Table_1-Gene_Symbol
Genes (5): ACTB, BAX, BIRC5, CASP3, GAPDH
